Paper: PMC8120699
Source: Rummagene, which extracts columns of genes from supplementary tables. Genes are given as human symbols even where the study used another organism, and not in the table's order.

Column: 13046_2021_1951_MOESM1_ESM.docx-1-Gene_id
Caption: of the patient samples acquired from clinical datasets is provided in the supplementary Table S**5**  Additional file 1: Supplementary Table 1. Primer sequences used in the study. Supplementary Table 2. List of genes differentially expressed in DLD1-PUS7-KD versus DLD1-control cells using RNA-Seq. Supplementary Table 3. List of proteins differentially expressed in DLD1-PUS7-KD versus DLD1-control cells using Proteome-profiling. Supplementary Table 4. List of proteins potentially interacted with PUS7 and IgG in DLD1-PUS7-OE cells using Immunoprecipitation-mass spectrometry. Supplementary Table 5. Description of the patient samples acquired from clinical datasets of Xijing Hospital of Digestive Diseases
Genes (286): A1BG, A1CF, A2M, ABCA13, ABCC9, ACOT12, ACSM2B, ADH1A, ADH1B, ADH6, AGT, AGXT, AHSG, ALB, ALDH1A1, ALDH3B2, ALDOB, AMBP, ANGPTL3, ANKRD33B, APBB1, APCS, APOA1, APOA2, APOA5, APOB, APOC2, APOC3, APOE, APOH, AQP9, ARG1, AZGP1, BCL3, BHMT, BIRC3, BNIP3, BNIP5, BTG4, C1QC, C1S, C3, C4BPA, C6, C8B, C9, CACNG8, CCDC170, CCDC181, CCL2, CCL20, CCL22, CCND2, CD69, CD74, CD83, CD84, CES1, CFB, CFH, CFHR1, CFHR2, CFHR3, CFI, CGNL1, CHST6, CIITA, CNTNAP1, COL10A1, COL1A2, COL3A1, COL9A2, CP, CPM, CPS1, CREB3L3, CSF1, CSF2, CSMD3, CTSS, CX3CL1, CXCL1, CXCL10, CXCL11, CXCL12, CXCL2, CXCL3, CXCL5, CXCL8, CXCR2, CYP2A6, CYP2B6, CYP2C8, CYP2C9, CYP2E1, CYP3A4, CYP3A7, CYP4A11, CYP4F3, CYP8B1, CYTH4, DACH1, DHRS3, DHRS9, DIO1, DOCK2, DRGX, ENHO, F2, F5, F9, FABP1, FAM167A, FCN1, FDCSP, FGA, FGB, FGF20, FGG, FGL1, FMO3, G6PC1, GC, GCNT4, GCNT7, GFPT2, GJB6, GNLY, GOLGA8B, GPR15, GPR37L1, GRIK4, GSTA1, HABP2, HAO1, HBB, HMGCS2, HP, HPCA, HRG, ICAM1, IGFBP1, IKZF1, IKZF3, IL17C, IL18RAP, IL2RG, IL32, IRAK2, ITGA4, ITGAL, ITGAM, ITGB8, ITIH1, ITIH2, ITIH3, KCNN4, KNG1, KRT12, KRT2, KRT73, KRTAP3-1, LAMA2, LCN2, LCP1, LOC102723996, LRG1, LRP2, LRRK2, LTB, LYZ, MAP3K8, MAPK10, MASP1, MAT1A, MTTP, MYO3B, NECAB1, NEURL3, NFAM1, NFKB2, NFKBIA, NFKBIE, NFKBIZ, NID1, NOX1, NPHS1, OLR1, OMP, ORM1, ORM2, PCK1, PDE3A, PDE8B, PDZK1IP1, PEG10, PEG3, PGLYRP4, PHACTR3, PHLDB2, PI3, PIK3AP1, PLA2G4C, PLEK, PLEKHS1, PLG, PLIN2, POU2AF3, PPP1R3C, PRF1, PRKCB, PRKCG, PRSS1, PRSS2, PRSS48, PTGS2, PTPRC, PTPRR, RBMS3, RBP4, REG3A, RELB, RELN, RIMS2, ROPN1L, RP1, RPEL1, RUFY4, RUNX3, S100A9, SAA1, SAA2, SAA4, SDC2, SDC4, SERPINA10, SERPINA3, SERPINA6, SERPING1, SGPP2, SHROOM4, SLC25A48, SLC28A3, SLC2A2, SLC2A6, SLC38A4, SLC39A12, SLFN12L, SLFN5, SNPH, SPINK4, SPP2, ST6GAL1, STAT5A, SULT1C4, SULT2A1, SYN3, TAT, TDO2, TF, TGM2, TLE2, TM4SF4, TMEM74B, TNF, TNFAIP2, TNFAIP3, TNFRSF9, TNIP1, TRIM31, TRPA1, TTR, UBASH3A, UBD, UGT2B4, UNC13A, UTS2, VIL1, VTN, VXN, WNT10A, WNT2B, WNT4, WNT5A, ZC3H12A, ZNF595

Column: 13046_2021_1951_MOESM1_ESM.docx-2-Gene_Name
Genes (60): ALG5, ARL2BP, BANF1, C4A, C9orf40, CASP10, CCND1, CD2AP, CRLF3, CXCL5, DEPDC1, DGKZ, FAM76A, FGG, GABARAPL1, GNG5, GSKIP, H1-3, H1-4, H1-5, H2AC20, H2AC7, H2AX, JADE3, KIF18A, KLHL11, KRT1, KRT10, KRT2, KRT74, LASP1, LCN2, MEX3C, NDRG1, NDUFA12, NDUFB7, NIBAN1, OLR1, PCSK6, PHC3, PHLDB2, PKIB, PRR9, PUS7, RBM3, RMI1, S100P, SAMHD1, SBSPON, SCAF11, SDC4, SEPTIN3, SEPTIN6, SESN2, SNX25, SP140L, SPNS2, TCP11L2, ZBTB14, ZNF662

Column: 13046_2021_1951_MOESM1_ESM.docx-3-Gene_Symbol
Genes (223): ACAA1, ACAA2, ACADVL, ACAT1, ACBD5, ACTB, ALB, ALDOA, ANXA2, ANXA3, APRT, ARHGDIA, ATP5F1A, ATP5F1B, BID, BLVRB, CALR, CAP1, CAPNS1, CAPZB, CAT, CCDC40, CCT2, CCT3, CCT5, CCT8, CFL1, CKAP4, CLIC1, COTL1, CSTF1, CTSD, CYP2S1, CYRIB, DCD, DPF3, DPP3, DRAP1, DSC1, DSG1, DSP, DYNC1H1, EEF1A1, EEF1G, EEF2, EIF4A1, EIF5AL1, ENO1, ENO3, EPRS1, ERC1, FARSB, FH, FKBP3, FLG, FLG2, FLNA, GANAB, GAPDH, GCC1, GFPT1, GLO1, GPI, GRPEL1, GSN, GSTM3, GSTP1, H1-3, H2AC20, HBB, HEXB, HLA-B, HNRNPA2B1, HNRNPC, HNRNPK, HNRNPL, HPRT1, HRNR, HSP90AA1, HSP90AB1, HSPA5, HSPA8, HSPD1, HSPE1, HUWE1, IDH3A, ILF3, IMPDH2, ISG15, ITGB1, JUP, KANSL1L, KPLCE, KPNB1, KPRP, KRT1, KRT10, KRT14, KRT16, KRT17, KRT18, KRT19, KRT2, KRT5, KRT6A, KRT6B, KRT78, KRT8, KRT9, LAMA3, LDHA, LDHB, LGALS3, LMNA, LRPPRC, LSM6, LYPLA2, MACROH2A1, MCM7, MDH2, MT-CO2, NCCRP1, NME1, NPC2, NRDE2, NUTF2, OCIAD1, PARK7, PCBP3, PCNA, PDIA3, PDIA6, PEBP1, PFN1, PGK1, PHB1, PKM, PKP1, PLIN3, POR, PPIA, PRDX1, PRDX2, PRDX5, PRDX6, PRKDC, PSMA1, PSMA2, PSMA3, PSMA6, PSMA8, PSMB1, PSMB2, PSMB3, PSMB4, PSMB5, PSMB6, PSMB7, PSMB8, PSMB9, PSME3, PSPC1, PUS7, RAB11A, RAB1A, RAB2B, RAB33B, RAB7A, RALY, RAN, RAP1B, RARS1, RPL12, RPS14, RPS18, RPS19, RPS3A, RPS5, RPS7, S100A16, SATB1, SCRN3, SLC25A6, SLC35A4, SLFN11, SNRPD3, SPAG9, SPTBN1, SSBP1, SSR4, SYNJ2BP, TALDO1, TFRC, TKT, TLN2, TOMM5, TPI1, TPT1, TRIM28, TRNP1, TUBB2A, TUBB4B, UBA52, UBE2D3, UBE2I, UBE2K, UBE2M, UBE2NL, UBL4A, USP14, VAPA, VDAC1, VDAC2, WDR1, YARS1, YWHAB, YWHAE, YWHAG, YWHAH, YWHAQ, YWHAZ, ZNF345, ZSWIM8
